Paper: PMC11957690
Source: Rummagene, which extracts columns of genes from supplementary tables. Genes are given as human symbols even where the study used another organism, and not in the table's order.

Column: jci-135-177724-s200.pdf-4-Primer
Genes (6): ATOH1, AXIN2, GAPDH, SOX2, WNT5A, WNT5B

Column: jci-135-177724-s207.xlsx-MCC1000_genes-Unnamed_0
Genes (982): AADACL2, ABCA12, ABCA8, ABI2, ACADL, ACER1, ACKR4, ACP3, ACTG2, ACTL6B, ACVR2B, ADAM9, ADCY1, ADD2, ADGRG6, ADH1B, ADRB2, ADTRP, AGTR1, AHCYL2, AHNAK, AKR1C1, AKR1C2, AKR1C3, ALDH2, ALDH3A1, ALDH3B2, ALYREF, AMER2, ANG, ANGPTL1, ANK1, ANKRD35, ANO10, ANO5, ANXA3, AOX1, AP3B2, AP3D1, APBA2, APLP1, APOD, AQP1, AQP9, ARFIP1, ARG1, ARHGEF37, ARNT2, ASAP3, ASF1B, ASPHD1, ASPM, ASPRV1, ASRGL1, ASTN2, ATF5, ATP1A2, ATP2B2, ATP2C2, ATP6V0E2, ATP8A1, ATRNL1, AURKA, AVPI1, AZGP1, B4GALT6, BACE2, BAG3, BAHCC1, BAIAP2, BAZ1B, BBOX1, BCHE, BCL2L11, BCL6, BEND5, BEX1, BEX2, BEX3, BIRC5, BLTP3A, BNIPL, BPIFC, BRINP1, BRIP1, BTC, BUB1, BUB1B, C19orf33, C1S, C1orf116, C2CD2, C5orf46, C6orf132, C9orf40, CA12, CA6, CAB39L, CABLES2, CABP7, CACNA1A, CACNA1B, CACNA1D, CACNA2D2, CACNB3, CADPS, CALML5, CALN1, CAMK2N2, CAMK4, CAMSAP2, CAPN3, CAPNS2, CARHSP1, CASKIN1, CAST, CAT, CAV2, CAVIN2, CBFA2T3, CBX2, CBX3, CCBE1, CCDC15, CCDC6, CCDC80, CCDC88C, CCL27, CCN3, CCN5, CCNA2, CCNB1, CCNB2, CCND1, CCNE1, CCNE2, CCP110, CD164, CD1A, CD207, CD46, CD55, CD59, CD82, CDC14B, CDC20, CDC25A, CDC25B, CDC45, CDC50A, CDC6, CDC7, CDCA5, CDCA8, CDH19, CDH2, CDH24, CDK19, CDK5R1, CDKN2A, CDKN2C, CDSN, CDV3, CEBPA, CECR2, CELF4, CELSR3, CENPE, CENPK, CENPM, CENPO, CENPV, CENPX, CEP55, CEP78, CEP85, CERS3, CES1, CFD, CGNL1, CHAF1A, CHD2, CHGA, CHGB, CHMP4C, CHN1, CHP1, CHP2, CHRNA1, CHRNA3, CHST8, CHST9, CILP, CKAP2L, CKS2, CLCA2, CLCA4, CLDN1, CLDN23, CLDN8, CLIC3, CLMP, CLSPN, CLU, CNGA1, CNN1, CNTN1, CNTN2, COBLL1, COL17A1, COL9A2, COPA, COQ10A, CP, CPA3, CPED1, CPLX1, CPNE3, CPQ, CRCT1, CRMP1, CROT, CRYAB, CRYBA2, CSNK1G2, CSRNP3, CST6, CTNNA1, CTPS1, CTSG, CTSV, CTTNBP2NL, CWH43, CXADR, CYBRD1, CYFIP2, CYP4F12, DAB2, DACH2, DCD, DCN, DCT, DCX, DDR2, DDX25, DDX39A, DDX42, DENND2C, DEPDC1, DES, DGKA, DGKD, DHFR, DIAPH3, DIRAS1, DISP2, DKK2, DLGAP5, DLX4, DMKN, DNA2, DNAAF3, DNAJB4, DNAJC3, DNAJC6, DNMBP, DNMT3A, DONSON, DPP10, DPYSL4, DPYSL5, DSC1, DSC3, DSG1, DSG3, DST, DSTYK, DTL, DTX3, DTYMK, DUSP26, DUT, DYNC2I2, DYNLT1, E2F1, E2F3, E2F7, ECM2, EDDM13, EDN1, EEF1A2, EEF1E1, EFCAB14, EFEMP1, EFR3B, EGFR, EGLN3, EGR3, EHF, EIF4EBP1, EIF5B, ELAVL2, ELAVL3, ELAVL4, ELOVL2, ENDOU, ENO2, EPB41, EPB41L4B, EPHB3, EPHX2, EPHX3, EPPK1, EPS8L1, ERBB2, EREG, ERLIN1, ESPL1, EVPL, EXPH5, EZH2, F10, F2RL1, F3, FABP7, FAM107A, FAM184A, FAM216A, FAM222A, FAM78B, FANCC, FANCI, FANCL, FAT2, FAXC, FAXDC2, FBLL1, FBLN5, FBXL16, FBXO41, FBXO5, FCER1A, FCF1, FCHSD2, FEN1, FGD4, FGF12, FGFBP1, FGFR2, FIGNL1, FLG, FLG2, FMN2, FNDC3A, FNDC5, FOXM1, FOXP2, FRMD4B, FSD1, FSD1L, FZD3, GABRB3, GAL3ST4, GAN, GAS7, GATA3, GATM, GDAP1, GDPD2, GFI1, GHR, GINS1, GINS2, GJB3, GJB5, GJC1, GNAO1, GNG4, GPR137C, GPR157, GPR158, GPR173, GPR87, GPRIN1, GPSM1, GREM2, GRHL1, GRHL3, GRIN2D, GRTP1, GSN, GSTA3, GSTM5, GTSE1, GULP1, GXYLT2, H2AX, HAUS5, HCAR3, HDAC9, HEPACAM2, HES6, HIPK3, HJURP, HMGN2, HMMR, HNRNPL, HOPX, HPGD, HPGDS, HS3ST6, HSBP1, HSPB2, HSPB8, IDE, IFFO2, IGF2BP3, IGFBP6, IGFBPL1, IGFL2, IL17RD, IL18, IL1R2, IL1RAP, IL20RA, IL20RB, IL37, IL6ST, ILDR2, INA, INAVA, INPP5A, INSM1, ISL1, ISM1, ITGA2, ITGA6, ITGB5, ITPRID2, JAG1, JAK1, JDP2, JPH1, JPT1, KCNC1, KCNH6, KCNJ4, KCNMA1, KCNMB2, KCNN2, KCNQ3, KIF14, KIF16B, KIF18A, KIF18B, KIF1C, KIF20A, KIF26A, KIF2C, KIF4A, KIF5C, KLC3, KLF3, KLF4, KLF5, KLF8, KLK10, KLK5, KLK7, KLK8, KNL1, KNTC1, KPLCE, KPTN, KRT1, KRT10, KRT15, KRT2, KRT23, KRT77, KRT80, KSR2, KY, LAD1, LAMB4, LANCL1, LBR, LCE1B, LCE2B, LDAF1, LGALSL, LHFPL4, LHX3, LIG1, LIPH, LMNB2, LMOD1, LONRF2, LOXL3, LPAR1, LPAR5, LPAR6, LPCAT1, LPP, LRIG3, LRP10, LRP8, LRRN4CL, LY6D, LY6G6C, LYNX1, LYPD3, LYPD5, LYSMD2, LYVE1, MAF, MAMDC2, MANEAL, MAOA, MAP1S, MAP3K2, MAP7D2, MAPK1, MAPK14, MAPKAP1, MARCKSL1, MASP1, MATCAP1, MATN2, MBNL2, MCM10, MCM2, MCM4, MCM5, MCM6, MCM7, MDC1, MDK, ME1, MEDAG, MELK, MESP1, METRNL, METTL21A, METTL4, MEX3A, MFAP3L, MFAP5, MFN2, MGST2, MID2, MITF, MKI67, MLANA, MLLT11, MPHOSPH9, MPP7, MPPED2, MPZL1, MRGPRF, MTHFD2, MUC15, MUCL1, MYBL1, MYBL2, MYEF2, MYH11, MYL6B, MYO15A, MYOF, MYT1, NAA40, NALF2, NAPB, NARF, NAT14, NCAM1, NCAPG, NCAPG2, NCAPH, NCAPH2, NDC80, NDRG2, NECTIN4, NEFH, NEFL, NEFM, NEIL3, NEK2, NETO2, NEURL1, NEXMIF, NHLH1, NIM1K, NINL, NIPAL4, NLK, NOL4, NOL4L, NOTCH2, NOTCH2NLA, NPTXR, NPY1R, NR3C1, NRCAM, NREP, NRSN1, NRXN3, NT5DC3, NTN4, NTRK2, NUF2, NUP210, NUP62CL, NUPR1, NXT2, ODC1, OIP5, OLFM1, OMD, ONECUT2, ORAI2, ORC6, OSR1, OSR2, OTUD3, OVOL1, P3H2, PACC1, PAFAH1B1, PAFAH1B3, PALMD, PAMR1, PAQR4, PARD6A, PARP1, PASK, PATZ1, PAX5, PAX6, PCDH7, PCLO, PCNA, PCNT, PCP4, PDGFRA, PDGFRL, PDLIM5, PDZK1IP1, PEX5L, PGM2L1, PHC2, PHF21B, PHYHIPL, PICALM, PIK3C2A, PIK3C2G, PIK3R1, PIMREG, PIP, PLA2G4A, PLA2R1, PLAC9, PLCD1, PLCD3, PLEKHA6, PLEKHF2, PLEKHG1, PLEKHG4, PLEKHG4B, PLLP, PLN, PLP1, PLPP3, PLSCR4, PLXDC2, PMP22, POF1B, POLD3, POLE, POLE2, PON2, POU2F3, POU4F1, POU4F3, PPARGC1A, PPL, PPM1E, PPM1G, PPP1R13L, PPP1R14C, PPP1R3B, PPP2R3A, PPP2R5A, PPTC7, PRC1, PRELP, PRKCA, PRNP, PROM2, PROS1, PRR11, PRR3, PRR36, PRRG4, PRRX2, PRSS3, PRTFDC1, PSAPL1, PSD4, PSEN1, PSMC3IP, PSMG3, PSORS1C2, PSRC1, PTGER3, PTGES, PTGFR, PTGIS, PTK6, PTPN12, PTPN13, PTPN21, PTTG1, QSOX1, QSOX2, RAB15, RAB26, RAB36, RAB38, RAB3D, RAB3IP, RAB5A, RAB7B, RABL6, RAD51AP1, RAD51C, RAD54B, RAI2, RALB, RAPH1, RARG, RASD2, RBFOX1, RBM24, RBM38, RCOR2, REST, RETSAT, REXO5, RFC4, RHBDF1, RHBDL3, RIMS2, RMI1, RMI2, RNASE4, RNASE7, RNASEH2A, RNF141, RNF157, RNF227, RNF39, RNH1, ROGDI, RORA, RRM2, RTL6, RTTN, RUNDC3A, RXRA, SACK1B, SACK1C, SALL2, SATB1, SBK1, SBSN, SCAMP5, SCARA5, SCEL, SCG3, SCGB2A2, SCN8A, SCUBE2, SCYL2, SDC3, SDR16C5, SDR9C7, SEC61A1, SEL1L3, SELENOP, SEMA3G, SEPTIN10, SEPTIN3, SERPINA12, SERPINB2, SERPINB7, SEZ6L, SEZ6L2, SGMS2, SH3D19, SH3GL2, SHC2, SKA2, SLAIN2, SLC17A6, SLC20A1, SLC25A19, SLC25A43, SLC35D3, SLC39A2, SLC46A2, SLC7A2, SLC9A9, SLIRP, SLIT1, SLIT3, SLMAP, SLURP1, SMAGP, SMC4, SMKR1, SNAP23, SNAP25, SNED1, SNRNP25, SNRPE, SNRPG, SNX21, SOD3, SOSTDC1, SOWAHA, SOWAHC, SOX11, SOX12, SOX2, SOX9, SP1, SPAG5, SPC25, SPECC1L, SPINK5, SPRY1, SPSB4, SPTLC3, SRPRA, SRSF12, SSX2IP, ST8SIA3, STARD5, STMN1, STMN3, STX1A, STXBP5L, STYX, SUGP2, SULT4A1, SVEP1, SVOP, SYNPO2, SYPL1, SYT1, SYT13, SYT4, TACC3, TACSTD2, TANC2, TBC1D24, TBC1D30, TBC1D31, TBCB, TBP, TCEAL2, TCERG1L, TCF19, TCF7L2, TENM4, TENT5B, TGFBR3, TGM3, TGM5, THBD, THRB, THRSP, TIGD3, TIMELESS, TLCD5, TLR3, TM4SF1, TMED8, TMEM108, TMEM120B, TMEM121B, TMEM132A, TMEM151B, TMEM178B, TMEM198, TMEM45B, TMEM74, TMEM79, TMOD3, TMPO, TMPRSS13, TNFRSF19, TNIK, TNS4, TOP2A, TOP3A, TOR2A, TOX, TP63, TPBGL, TPD52L1, TPRG1, TPSAB1, TPSB2, TPX2, TRAF3IP2, TRAM1, TRIM37, TRIP13, TRMT5, TRO, TRPS1, TSPAN31, TSPAN8, TTK, TTLL7, TWF1, TXNIP, TXNRD1, TYMS, TYRP1, UBE2C, UBE2H, UBE2S, UBE2T, UCHL1, UCP2, UEVLD, UFM1, UHRF1, UNC13A, UNC5A, UNC79, UNC80, URB2, UTRN, VAV3, VIT, VSNL1, WASF1, WDHD1, WDR1, WDR54, WDR76, WFDC5, WIF1, WLS, WNT2B, WWTR1, XG, XPO6, XPOT, YAP1, YBX3, YEATS2, YPEL1, ZBTB7C, ZDBF2, ZDHHC5, ZFP36L1, ZNF324, ZNF48, ZNF519, ZNF550, ZNF569, ZNF605, ZNF678, ZNF711, ZNF750, ZWINT
